Paper: PMC12729862
Gene lists read by software from the paper's tables and supplementary files (Rummagene). Names were converted to human gene symbols, whatever the organism studied; row order is not kept.

Column: 12889_2025_25123_MOESM1_ESM.docx-0-Locus
Genes (17): LPA ERG CTAGE1 APOE ABHD16B SMYD2 IL6R CHRNA3 ADAMTS8 CRISPLD2 LRP1 CDKN1A LDLR CNTN3 MEPE DAB2IP LIPA
